Paper: PMC10776601 (part 43 of 47)
Source: Rummagene, which extracts columns of genes from supplementary tables. Genes are given as human symbols even where the study used another organism, and not in the table's order.

Column: 41598_2024_51427_MOESM2_ESM.xlsx-16_shMfn1_TMZ_Jensen_Enrichr-Unnamed_490
Caption: DMSO and shMfn1 TMZ cells, respectively, detected in three replicates per condition (Supplementary Dataset **S1**)  Supplementary Dataset S1
Genes (13): C1QBP, CAND1, CANX, CAPG, CCT3, CST6, CYCS, HINT1, MFGE8, NAA25, PDLIM5, SPTAN1, UBA1

Column: 41598_2024_51427_MOESM2_ESM.xlsx-16_shMfn1_TMZ_Jensen_Enrichr-Unnamed_491
Caption: DMSO and shMfn1 TMZ cells, respectively, detected in three replicates per condition (Supplementary Dataset **S1**)  Supplementary Dataset S1
Genes (13): ALDOA, CCT2, CST6, CTSD, MAN2B1, MAPK1, MAPK3, MAT2A, NAPG, SDF4, STRAP, UBA1, UCHL1

Column: 41598_2024_51427_MOESM2_ESM.xlsx-16_shMfn1_TMZ_Jensen_Enrichr-Unnamed_492
Caption: DMSO and shMfn1 TMZ cells, respectively, detected in three replicates per condition (Supplementary Dataset **S1**)  Supplementary Dataset S1
Genes (13): ALDOC, BLMH, BUB3, CBR1, CLIC1, GNAI2, MAN2B1, MAPRE1, NAPG, OXCT1, PHGDH, SGTA, XPO1

Column: 41598_2024_51427_MOESM2_ESM.xlsx-16_shMfn1_TMZ_Jensen_Enrichr-Unnamed_493
Caption: DMSO and shMfn1 TMZ cells, respectively, detected in three replicates per condition (Supplementary Dataset **S1**)  Supplementary Dataset S1
Genes (14): BLMH, C1QBP, CD44, CST3, CTSB, DBNL, DYNLRB1, GNAI2, LAMB1, MAPK3, NAA25, PABPC1, QSOX1, SAE1

Column: 41598_2024_51427_MOESM2_ESM.xlsx-16_shMfn1_TMZ_Jensen_Enrichr-Unnamed_494
Caption: DMSO and shMfn1 TMZ cells, respectively, detected in three replicates per condition (Supplementary Dataset **S1**)  Supplementary Dataset S1
Genes (13): CAP1, COPE, CST3, DYNC1I2, DYNLRB1, GAA, MAPK1, MFGE8, NAP1L1, PPP2CA, RAC1, SDF4, SNCA

Column: 41598_2024_51427_MOESM2_ESM.xlsx-16_shMfn1_TMZ_Jensen_Enrichr-Unnamed_495
Caption: DMSO and shMfn1 TMZ cells, respectively, detected in three replicates per condition (Supplementary Dataset **S1**)  Supplementary Dataset S1
Genes (14): ABCF1, AKR1A1, ALDOA, BPNT1, CCT3, COPE, GALK1, PHGDH, PICALM, PPP2CA, SDF2, SH3BGRL, SOD1, STX12

Column: 41598_2024_51427_MOESM2_ESM.xlsx-16_shMfn1_TMZ_Jensen_Enrichr-Unnamed_496
Caption: DMSO and shMfn1 TMZ cells, respectively, detected in three replicates per condition (Supplementary Dataset **S1**)  Supplementary Dataset S1
Genes (13): BUB3, CACYBP, CCT2, CREG1, CSTB, GALK1, MAPRE1, NAP1L4, QSOX1, RRM2, SH3BGRL, SPTAN1, YWHAE

Column: 41598_2024_51427_MOESM2_ESM.xlsx-16_shMfn1_TMZ_Jensen_Enrichr-Unnamed_497
Caption: DMSO and shMfn1 TMZ cells, respectively, detected in three replicates per condition (Supplementary Dataset **S1**)  Supplementary Dataset S1
Genes (14): CBR1, CD44, CREG1, CTSD, GLB1, LAMB2, LGALS3BP, MGAT5, PCNA, PDLIM5, PRKCSH, RAC1, UCHL3, YWHAE

Column: 41598_2024_51427_MOESM2_ESM.xlsx-16_shMfn1_TMZ_Jensen_Enrichr-Unnamed_498
Caption: DMSO and shMfn1 TMZ cells, respectively, detected in three replicates per condition (Supplementary Dataset **S1**)  Supplementary Dataset S1
Genes (13): AHCY, CLIC1, DBNL, DYNC1I2, GALM, GPC1, LAMB1, MAPK3, MGAT5, PRKCSH, RENBP, SDF2, YWHAB

Column: 41598_2024_51427_MOESM2_ESM.xlsx-16_shMfn1_TMZ_Jensen_Enrichr-Unnamed_499
Caption: DMSO and shMfn1 TMZ cells, respectively, detected in three replicates per condition (Supplementary Dataset **S1**)  Supplementary Dataset S1
Genes (13): CCT8, CRIP2, CTSB, GAA, GPC1, LAMB2, LAMC1, RHOA, SOD1, SPTAN1, STX12, VIM, YWHAB

Column: 41598_2024_51427_MOESM2_ESM.xlsx-16_shMfn1_TMZ_Jensen_Enrichr-Unnamed_500
Caption: DMSO and shMfn1 TMZ cells, respectively, detected in three replicates per condition (Supplementary Dataset **S1**)  Supplementary Dataset S1
Genes (13): AKR1A1, APRT, BAX, CAP1, CCT7, CCT8, CST6, CSTB, CTSB, LAMC1, SGTA, SUGT1, YBX1

Column: 41598_2024_51427_MOESM2_ESM.xlsx-16_shMfn1_TMZ_Jensen_Enrichr-Unnamed_501
Caption: DMSO and shMfn1 TMZ cells, respectively, detected in three replicates per condition (Supplementary Dataset **S1**)  Supplementary Dataset S1
Genes (13): CACYBP, CAP1, CCT3, CCT5, CCT7, ELAVL1, GPD1L, LAMB1, NAPG, NME1, PCNA, SCLY, YBX1

Column: 41598_2024_51427_MOESM2_ESM.xlsx-16_shMfn1_TMZ_Jensen_Enrichr-Unnamed_502
Caption: DMSO and shMfn1 TMZ cells, respectively, detected in three replicates per condition (Supplementary Dataset **S1**)  Supplementary Dataset S1
Genes (14): AHCY, CCT2, CCT3, CCT4, CCT5, ELAVL1, LASP1, LMNB1, NAA15, PTS, RAP2B, SOD1, SSBP1, UCHL3

Column: 41598_2024_51427_MOESM2_ESM.xlsx-16_shMfn1_TMZ_Jensen_Enrichr-Unnamed_503
Caption: DMSO and shMfn1 TMZ cells, respectively, detected in three replicates per condition (Supplementary Dataset **S1**)  Supplementary Dataset S1
Genes (13): CASP8, CBR1, CCT2, CCT4, CRIP2, CTTN, DYNC1H1, GNAI2, LASP1, NAP1L4, RBM3, RENBP, SUGT1

Column: 41598_2024_51427_MOESM2_ESM.xlsx-16_shMfn1_TMZ_Jensen_Enrichr-Unnamed_504
Caption: DMSO and shMfn1 TMZ cells, respectively, detected in three replicates per condition (Supplementary Dataset **S1**)  Supplementary Dataset S1
Genes (12): CANX, CASP3, CASP8, CDV3, CST6, DBNL, DYNC1H1, GLB1, NQO2, PURB, RAN, RHOA

Column: 41598_2024_51427_MOESM2_ESM.xlsx-16_shMfn1_TMZ_Jensen_Enrichr-Unnamed_505
Caption: DMSO and shMfn1 TMZ cells, respectively, detected in three replicates per condition (Supplementary Dataset **S1**)  Supplementary Dataset S1
Genes (11): ALDOC, APRT, CASP3, CST3, GAA, GALM, LRRFIP1, MANBA, NAPG, NQO2, PTGES3

Column: 41598_2024_51427_MOESM2_ESM.xlsx-16_shMfn1_TMZ_Jensen_Enrichr-Unnamed_506
Caption: DMSO and shMfn1 TMZ cells, respectively, detected in three replicates per condition (Supplementary Dataset **S1**)  Supplementary Dataset S1
Genes (12): AKR1A1, CA6, DBNL, FAH, LIMA1, LRRFIP1, NME1, PABPC1, PTGES3, PTS, SUGT1, YWHAG

Column: 41598_2024_51427_MOESM2_ESM.xlsx-16_shMfn1_TMZ_Jensen_Enrichr-Unnamed_507
Caption: DMSO and shMfn1 TMZ cells, respectively, detected in three replicates per condition (Supplementary Dataset **S1**)  Supplementary Dataset S1
Genes (12): AKR1A1, CACYBP, FAH, GLRX3, GNAI2, GUSB, LMNA, MFGE8, PPP1CA, RAP2B, SCLY, YWHAG

Column: 41598_2024_51427_MOESM2_ESM.xlsx-16_shMfn1_TMZ_Jensen_Enrichr-Unnamed_508
Caption: DMSO and shMfn1 TMZ cells, respectively, detected in three replicates per condition (Supplementary Dataset **S1**)  Supplementary Dataset S1
Genes (12): ATP6AP1, CACYBP, CCT8, CTTN, EEF1E1, GLRX3, PPP1CA, PURB, RAB11B, SSBP1, UCHL3, YWHAG

Column: 41598_2024_51427_MOESM2_ESM.xlsx-16_shMfn1_TMZ_Jensen_Enrichr-Unnamed_509
Caption: DMSO and shMfn1 TMZ cells, respectively, detected in three replicates per condition (Supplementary Dataset **S1**)  Supplementary Dataset S1
Genes (11): ALDOA, AMPD2, ATP6AP1, ATP6AP2, CANX, CCT7, CST3, FKBP1A, RAB11B, RENBP, YWHAH

Column: 41598_2024_51427_MOESM2_ESM.xlsx-16_shMfn1_TMZ_Jensen_Enrichr-Unnamed_510
Caption: DMSO and shMfn1 TMZ cells, respectively, detected in three replicates per condition (Supplementary Dataset **S1**)  Supplementary Dataset S1
Genes (11): ABHD14B, ALDOC, ATP6AP2, CAPZA1, CD44, DCPS, FKBP1A, GLRX3, LIMA1, RHOA, UCHL3

Column: 41598_2024_51427_MOESM2_ESM.xlsx-16_shMfn1_TMZ_Jensen_Enrichr-Unnamed_511
Caption: DMSO and shMfn1 TMZ cells, respectively, detected in three replicates per condition (Supplementary Dataset **S1**)  Supplementary Dataset S1
Genes (11): ABHD14B, APRT, ATP6AP1, CAPZA1, CCT5, CTPS1, HNRNPA2B1, LMNA, PABPC1, RAB7A, RENBP

Column: 41598_2024_51427_MOESM2_ESM.xlsx-16_shMfn1_TMZ_Jensen_Enrichr-Unnamed_512
Caption: DMSO and shMfn1 TMZ cells, respectively, detected in three replicates per condition (Supplementary Dataset **S1**)  Supplementary Dataset S1
Genes (11): CAPZA2, CCT4, CCT8, CTPS1, DCXR, HNRNPA2B1, MFGE8, NAPA, NME1, RHOA, RPS3A

Column: 41598_2024_51427_MOESM2_ESM.xlsx-16_shMfn1_TMZ_Jensen_Enrichr-Unnamed_513
Caption: DMSO and shMfn1 TMZ cells, respectively, detected in three replicates per condition (Supplementary Dataset **S1**)  Supplementary Dataset S1
Genes (11): APRT, ATP6AP2, CAPZA2, CBR3, CCT7, CKAP5, CRELD2, CTNNB1, RAP2B, RPS3A, STX12

Column: 41598_2024_51427_MOESM2_ESM.xlsx-16_shMfn1_TMZ_Jensen_Enrichr-Unnamed_514
Caption: DMSO and shMfn1 TMZ cells, respectively, detected in three replicates per condition (Supplementary Dataset **S1**)  Supplementary Dataset S1
Genes (11): ABHD14B, CD81, CKAP5, CSTB, CTNNB1, CTTN, DCPS, EEF1E1, ENAH, EPN2, TSNAX

Column: 41598_2024_51427_MOESM2_ESM.xlsx-16_shMfn1_TMZ_Jensen_Enrichr-Unnamed_515
Caption: DMSO and shMfn1 TMZ cells, respectively, detected in three replicates per condition (Supplementary Dataset **S1**)  Supplementary Dataset S1
Genes (10): ALDOA, CANX, CCT5, CD81, CTPS1, DNM2, DYNC1H1, EPN2, MPI, PCNA

Column: 41598_2024_51427_MOESM2_ESM.xlsx-16_shMfn1_TMZ_Jensen_Enrichr-Unnamed_516
Caption: DMSO and shMfn1 TMZ cells, respectively, detected in three replicates per condition (Supplementary Dataset **S1**)  Supplementary Dataset S1
Genes (11): AHCY, ALDOC, CCT4, CD44, DNM2, MPI, NPM1, PEBP1, RCN1, RPS3A, STRAP

Column: 41598_2024_51427_MOESM2_ESM.xlsx-16_shMfn1_TMZ_Jensen_Enrichr-Unnamed_517
Caption: DMSO and shMfn1 TMZ cells, respectively, detected in three replicates per condition (Supplementary Dataset **S1**)  Supplementary Dataset S1
Genes (11): ACTG2, ALDOC, CAPG, CBR3, CKAP5, MATN2, NQO2, PABPC1, PEBP1, RCN1, SFPQ

Column: 41598_2024_51427_MOESM2_ESM.xlsx-16_shMfn1_TMZ_Jensen_Enrichr-Unnamed_518
Caption: DMSO and shMfn1 TMZ cells, respectively, detected in three replicates per condition (Supplementary Dataset **S1**)  Supplementary Dataset S1
Genes (11): ACTG1, ACTG2, CST6, EEF1D, EPN2, MFGE8, PABPC1, RAB7A, SFPQ, SORT1, TSNAX

Column: 41598_2024_51427_MOESM2_ESM.xlsx-16_shMfn1_TMZ_Jensen_Enrichr-Unnamed_519
Caption: DMSO and shMfn1 TMZ cells, respectively, detected in three replicates per condition (Supplementary Dataset **S1**)  Supplementary Dataset S1
Genes (11): ACTG1, CNDP2, CRELD2, DNM2, DYNC1H1, EEF1D, MFGE8, MYH9, NAPA, NAPG, PTGES3

Column: 41598_2024_51427_MOESM2_ESM.xlsx-16_shMfn1_TMZ_Jensen_Enrichr-Unnamed_520
Caption: DMSO and shMfn1 TMZ cells, respectively, detected in three replicates per condition (Supplementary Dataset **S1**)  Supplementary Dataset S1
Genes (11): ALDOA, CNDP2, EEF1E1, GNAI2, MYH9, NPM1, PLAU, RCN1, SORBS1, STX12, THOP1

Column: 41598_2024_51427_MOESM2_ESM.xlsx-16_shMfn1_TMZ_Jensen_Enrichr-Unnamed_521
Caption: DMSO and shMfn1 TMZ cells, respectively, detected in three replicates per condition (Supplementary Dataset **S1**)  Supplementary Dataset S1
Genes (11): ALDOA, ARHGDIA, CST3, CSTB, MAPRE1, NQO2, OTUB1, PLAU, PPP1CA, SFPQ, THOP1

Column: 41598_2024_51427_MOESM2_ESM.xlsx-16_shMfn1_TMZ_Jensen_Enrichr-Unnamed_522
Caption: DMSO and shMfn1 TMZ cells, respectively, detected in three replicates per condition (Supplementary Dataset **S1**)  Supplementary Dataset S1
Genes (10): ARHGDIA, ARHGDIB, CD44, DCT, HNRNPA2B1, OTUB1, PCNA, PLEC, PPP2CA, SORT1

Column: 41598_2024_51427_MOESM2_ESM.xlsx-16_shMfn1_TMZ_Jensen_Enrichr-Unnamed_523
Caption: DMSO and shMfn1 TMZ cells, respectively, detected in three replicates per condition (Supplementary Dataset **S1**)  Supplementary Dataset S1
Genes (11): AHCY, ARHGDIB, CAPN2, EEF1D, MATN2, PLEC, PTGES3, RAB7A, SH3BGRL, TCEA1, USP14

Column: 41598_2024_51427_MOESM2_ESM.xlsx-16_shMfn1_TMZ_Jensen_Enrichr-Unnamed_524
Caption: DMSO and shMfn1 TMZ cells, respectively, detected in three replicates per condition (Supplementary Dataset **S1**)  Supplementary Dataset S1
Genes (11): ATP6V1B2, CAPN2, COTL1, CREG1, DYNC1I2, HDGF, PAPLN, PDXK, RAB7A, SORBS1, USP14

Column: 41598_2024_51427_MOESM2_ESM.xlsx-16_shMfn1_TMZ_Jensen_Enrichr-Unnamed_525
Caption: DMSO and shMfn1 TMZ cells, respectively, detected in three replicates per condition (Supplementary Dataset **S1**)  Supplementary Dataset S1
Genes (11): CAPG, CD81, COTL1, DCTN2, MGAT5, MYH9, NAPA, PDXK, PPP1CA, SIRPA, STX12

Column: 41598_2024_51427_MOESM2_ESM.xlsx-16_shMfn1_TMZ_Jensen_Enrichr-Unnamed_526
Caption: DMSO and shMfn1 TMZ cells, respectively, detected in three replicates per condition (Supplementary Dataset **S1**)  Supplementary Dataset S1
Genes (11): CST6, CSTB, DCTN2, GPC1, HNRNPA2B1, LAMA4, MPI, OTUB1, PDIA3, SIRPA, STX12

Column: 41598_2024_51427_MOESM2_ESM.xlsx-16_shMfn1_TMZ_Jensen_Enrichr-Unnamed_527
Caption: DMSO and shMfn1 TMZ cells, respectively, detected in three replicates per condition (Supplementary Dataset **S1**)  Supplementary Dataset S1
Genes (11): CSTB, CTNNA1, LAMA4, MVP, NAPG, NSF, PCNA, PDIA3, PEBP1, PLEC, TCEA1

Column: 41598_2024_51427_MOESM2_ESM.xlsx-16_shMfn1_TMZ_Jensen_Enrichr-Unnamed_528
Caption: DMSO and shMfn1 TMZ cells, respectively, detected in three replicates per condition (Supplementary Dataset **S1**)  Supplementary Dataset S1
Genes (11): AHCY, APLP2, CCT8, CTNNB1, DCTN3, EFTUD2, GNAI2, LAMA5, MVP, NSF, PCNA

Column: 41598_2024_51427_MOESM2_ESM.xlsx-16_shMfn1_TMZ_Jensen_Enrichr-Unnamed_529
Caption: DMSO and shMfn1 TMZ cells, respectively, detected in three replicates per condition (Supplementary Dataset **S1**)  Supplementary Dataset S1
Genes (11): AHCY, APLP2, CCT7, CRMP1, CST3, DCTN3, EPDR1, HDGF, HSD17B4, PDXK, PLAU

Column: 41598_2024_51427_MOESM2_ESM.xlsx-16_shMfn1_TMZ_Jensen_Enrichr-Unnamed_530
Caption: DMSO and shMfn1 TMZ cells, respectively, detected in three replicates per condition (Supplementary Dataset **S1**)  Supplementary Dataset S1
Genes (11): CCT5, CD81, CRIP2, CRMP1, DCTN2, EPDR1, KHSRP, PAPLN, PCOLCE, PPP2CA, SLC3A2

Column: 41598_2024_51427_MOESM2_ESM.xlsx-16_shMfn1_TMZ_Jensen_Enrichr-Unnamed_531
Caption: DMSO and shMfn1 TMZ cells, respectively, detected in three replicates per condition (Supplementary Dataset **S1**)  Supplementary Dataset S1
Genes (11): ATP1B3, CAPG, CCT4, CST6, DCTN3, KIF5B, MPI, PCOLCE, SH3BGRL, SLC3A2, STRN3

Column: 41598_2024_51427_MOESM2_ESM.xlsx-16_shMfn1_TMZ_Jensen_Enrichr-Unnamed_532
Caption: DMSO and shMfn1 TMZ cells, respectively, detected in three replicates per condition (Supplementary Dataset **S1**)  Supplementary Dataset S1
Genes (11): ARHGDIA, ATP1B3, CREG1, CST6, DYNC1H1, HSPD1, KRT76, NAPG, PEBP1, SLC3A2, STRN3

Column: 41598_2024_51427_MOESM2_ESM.xlsx-16_shMfn1_TMZ_Jensen_Enrichr-Unnamed_533
Caption: DMSO and shMfn1 TMZ cells, respectively, detected in three replicates per condition (Supplementary Dataset **S1**)  Supplementary Dataset S1
Genes (11): ARHGDIB, DNPEP, EFTUD2, HSPD1, KRT76, MGAT5, NAPG, NQO2, PDIA6, PTS, STRN3

Column: 41598_2024_51427_MOESM2_ESM.xlsx-16_shMfn1_TMZ_Jensen_Enrichr-Unnamed_534
Caption: DMSO and shMfn1 TMZ cells, respectively, detected in three replicates per condition (Supplementary Dataset **S1**)  Supplementary Dataset S1
Genes (10): ATP5MF, CAPN2, DNPEP, GNAI2, GPC1, HSPD1, MAT2A, PDIA6, PLAU, SORT1

Column: 41598_2024_51427_MOESM2_ESM.xlsx-16_shMfn1_TMZ_Jensen_Enrichr-Unnamed_535
Caption: DMSO and shMfn1 TMZ cells, respectively, detected in three replicates per condition (Supplementary Dataset **S1**)  Supplementary Dataset S1
Genes (11): ATP5MF, CST3, DNPEP, HADH, KHSRP, LMNA, MAT2A, OXCT1, PTGES3, PURB, TUFM

Column: 41598_2024_51427_MOESM2_ESM.xlsx-16_shMfn1_TMZ_Jensen_Enrichr-Unnamed_536
Caption: DMSO and shMfn1 TMZ cells, respectively, detected in three replicates per condition (Supplementary Dataset **S1**)  Supplementary Dataset S1
Genes (11): AP2B1, CAND1, CCT8, CST3, EEF1A1, KIF5B, NAA25, OXCT1, PPP2CA, SH3GL1, TUFM

Column: 41598_2024_51427_MOESM2_ESM.xlsx-16_shMfn1_TMZ_Jensen_Enrichr-Unnamed_537
Caption: DMSO and shMfn1 TMZ cells, respectively, detected in three replicates per condition (Supplementary Dataset **S1**)  Supplementary Dataset S1
Genes (11): ARHGDIA, CCT7, EEF1A1, FAH, LIMA1, MAT2A, NAA25, PDIA3, PDLIM5, PROCR, SH3BGRL

Column: 41598_2024_51427_MOESM2_ESM.xlsx-16_shMfn1_TMZ_Jensen_Enrichr-Unnamed_538
Caption: DMSO and shMfn1 TMZ cells, respectively, detected in three replicates per condition (Supplementary Dataset **S1**)  Supplementary Dataset S1
Genes (11): ARHGDIB, CCT5, CREG1, GMDS, HGS, NSF, PDLIM5, PPP1CA, PROCR, RRM2, SH3BGRL

Column: 41598_2024_51427_MOESM2_ESM.xlsx-16_shMfn1_TMZ_Jensen_Enrichr-Unnamed_539
Caption: DMSO and shMfn1 TMZ cells, respectively, detected in three replicates per condition (Supplementary Dataset **S1**)  Supplementary Dataset S1
Genes (11): CAPN2, CCT4, GPD1, HGS, LAMB2, LMNA, MGAT5, OXCT1, RAB11B, RRM2, TMOD3

Column: 41598_2024_51427_MOESM2_ESM.xlsx-16_shMfn1_TMZ_Jensen_Enrichr-Unnamed_540
Caption: DMSO and shMfn1 TMZ cells, respectively, detected in three replicates per condition (Supplementary Dataset **S1**)  Supplementary Dataset S1
Genes (11): CBR3, CCT8, FKBP1A, GPC1, GPD1, HADH, LAMB1, LAMB2, NAA25, PCOLCE, UBE2V2

Column: 41598_2024_51427_MOESM2_ESM.xlsx-16_shMfn1_TMZ_Jensen_Enrichr-Unnamed_541
Caption: DMSO and shMfn1 TMZ cells, respectively, detected in three replicates per condition (Supplementary Dataset **S1**)  Supplementary Dataset S1
Genes (10): CAPZA1, CCT7, DYNC1H1, LAMB1, LMNA, MAPK1, SH3GL1, SSRP1, TRNT1, UBE2V2

Column: 41598_2024_51427_MOESM2_ESM.xlsx-16_shMfn1_TMZ_Jensen_Enrichr-Unnamed_542
Caption: DMSO and shMfn1 TMZ cells, respectively, detected in three replicates per condition (Supplementary Dataset **S1**)  Supplementary Dataset S1
Genes (10): BPNT1, CCT8, CMPK1, DCPS, HNRNPA2B1, NQO2, PDIA3, SDHA, SOD1, SSRP1

Column: 41598_2024_51427_MOESM2_ESM.xlsx-16_shMfn1_TMZ_Jensen_Enrichr-Unnamed_543
Caption: DMSO and shMfn1 TMZ cells, respectively, detected in three replicates per condition (Supplementary Dataset **S1**)  Supplementary Dataset S1
Genes (11): BUB3, CAPZA2, CCT5, CCT7, CMPK1, GALNS, NSF, PDIA6, PLAA, PTGES3, SOD1

Column: 41598_2024_51427_MOESM2_ESM.xlsx-16_shMfn1_TMZ_Jensen_Enrichr-Unnamed_544
Caption: DMSO and shMfn1 TMZ cells, respectively, detected in three replicates per condition (Supplementary Dataset **S1**)  Supplementary Dataset S1
Genes (11): CCT4, CCT5, COX6B1, CTNNB1, FAH, GALNS, PDLIM5, PLAA, TMOD3, UBE2V1, XPNPEP1

Column: 41598_2024_51427_MOESM2_ESM.xlsx-16_shMfn1_TMZ_Jensen_Enrichr-Unnamed_545
Caption: DMSO and shMfn1 TMZ cells, respectively, detected in three replicates per condition (Supplementary Dataset **S1**)  Supplementary Dataset S1
Genes (11): CBR3, CCT4, COPG2, GLB1, MAPK3, PCOLCE, PDIA4, PPIB, PPP1CA, UBE2V1, XPNPEP1

Column: 41598_2024_51427_MOESM2_ESM.xlsx-16_shMfn1_TMZ_Jensen_Enrichr-Unnamed_546
Caption: DMSO and shMfn1 TMZ cells, respectively, detected in three replicates per condition (Supplementary Dataset **S1**)  Supplementary Dataset S1
Genes (11): CBR3, COPG1, GLB1, LAMB2, NAA15, PPIA, PPIB, RAB11B, TRNT1, TSNAX, TUFM

Column: 41598_2024_51427_MOESM2_ESM.xlsx-16_shMfn1_TMZ_Jensen_Enrichr-Unnamed_547
Caption: DMSO and shMfn1 TMZ cells, respectively, detected in three replicates per condition (Supplementary Dataset **S1**)  Supplementary Dataset S1
Genes (10): CD81, DYNC1H1, FKBP1A, NAA15, PPIA, PROCR, SDHA, SGTA, SUGT1, VCL

Column: 41598_2024_51427_MOESM2_ESM.xlsx-16_shMfn1_TMZ_Jensen_Enrichr-Unnamed_548
Caption: DMSO and shMfn1 TMZ cells, respectively, detected in three replicates per condition (Supplementary Dataset **S1**)  Supplementary Dataset S1
Genes (11): CAPZA1, HGS, LAMB1, MPI, NPM1, NQO2, PDIA6, PPIC, SCLY, SUGT1, VCL

Column: 41598_2024_51427_MOESM2_ESM.xlsx-16_shMfn1_TMZ_Jensen_Enrichr-Unnamed_549
Caption: DMSO and shMfn1 TMZ cells, respectively, detected in three replicates per condition (Supplementary Dataset **S1**)  Supplementary Dataset S1
Genes (11): ATP6V1A, COX6B1, DNAJB11, HNRNPA2B1, NAP1L1, NQO2, PEBP1, PPIC, PTGES3, SCLY, SSBP1

Column: 41598_2024_51427_MOESM2_ESM.xlsx-16_shMfn1_TMZ_Jensen_Enrichr-Unnamed_550
Caption: DMSO and shMfn1 TMZ cells, respectively, detected in three replicates per condition (Supplementary Dataset **S1**)  Supplementary Dataset S1
Genes (10): ACTG2, ATP6V1A, CAPZA2, EOGT, FAH, PDIA4, RTN3, SOD1, SORT1, SSBP1

Column: 41598_2024_51427_MOESM2_ESM.xlsx-16_shMfn1_TMZ_Jensen_Enrichr-Unnamed_551
Caption: DMSO and shMfn1 TMZ cells, respectively, detected in three replicates per condition (Supplementary Dataset **S1**)  Supplementary Dataset S1
Genes (9): ACTG1, CMPK1, CTNNB1, NAP1L4, PPP1CA, PTGES3, RTN3, TUFM, VCP

Column: 41598_2024_51427_MOESM2_ESM.xlsx-16_shMfn1_TMZ_Jensen_Enrichr-Unnamed_552
Caption: DMSO and shMfn1 TMZ cells, respectively, detected in three replicates per condition (Supplementary Dataset **S1**)  Supplementary Dataset S1
Genes (9): AP2B1, CNDP2, DDX5, GLB1, HDGF, PLAA, PROCR, RAB11B, VCP

Column: 41598_2024_51427_MOESM2_ESM.xlsx-16_shMfn1_TMZ_Jensen_Enrichr-Unnamed_553
Caption: DMSO and shMfn1 TMZ cells, respectively, detected in three replicates per condition (Supplementary Dataset **S1**)  Supplementary Dataset S1
Genes (9): CD81, DDX5, FKBP1A, GALM, HGS, PLAU, PPIB, PSMD12, SORBS1

Column: 41598_2024_51427_MOESM2_ESM.xlsx-16_shMfn1_TMZ_Jensen_Enrichr-Unnamed_554
Caption: DMSO and shMfn1 TMZ cells, respectively, detected in three replicates per condition (Supplementary Dataset **S1**)  Supplementary Dataset S1
Genes (9): CAPZA1, COPA, DNAJB11, KIF5B, MPI, PPID, PPP1CA, PSMD12, VIM

Column: 41598_2024_51427_MOESM2_ESM.xlsx-16_shMfn1_TMZ_Jensen_Enrichr-Unnamed_555
Caption: DMSO and shMfn1 TMZ cells, respectively, detected in three replicates per condition (Supplementary Dataset **S1**)  Supplementary Dataset S1
Genes (8): ARHGDIA, ATP6V1A, COPA, EOGT, HNRNPA2B1, PEBP1, PSMD11, SUGT1

Column: 41598_2024_51427_MOESM2_ESM.xlsx-16_shMfn1_TMZ_Jensen_Enrichr-Unnamed_556
Caption: DMSO and shMfn1 TMZ cells, respectively, detected in three replicates per condition (Supplementary Dataset **S1**)  Supplementary Dataset S1
Genes (9): ACTG2, ARHGDIB, CAPZA2, CMPK1, DDX6, PSMD11, PSMD14, SCLY, TCEA1

Column: 41598_2024_51427_MOESM2_ESM.xlsx-16_shMfn1_TMZ_Jensen_Enrichr-Unnamed_557
Caption: DMSO and shMfn1 TMZ cells, respectively, detected in three replicates per condition (Supplementary Dataset **S1**)  Supplementary Dataset S1
Genes (8): ACTG1, CAPN2, CTNNB1, PLAA, PSMD13, PSMD14, RTN3, SSBP1

Column: 41598_2024_51427_MOESM2_ESM.xlsx-16_shMfn1_TMZ_Jensen_Enrichr-Unnamed_558
Caption: DMSO and shMfn1 TMZ cells, respectively, detected in three replicates per condition (Supplementary Dataset **S1**)  Supplementary Dataset S1
Genes (7): CNDP2, COTL1, FBLN1, HDGF, IDI1, PPIB, PSMD13

Column: 41598_2024_51427_MOESM2_ESM.xlsx-16_shMfn1_TMZ_Jensen_Enrichr-Unnamed_559
Caption: DMSO and shMfn1 TMZ cells, respectively, detected in three replicates per condition (Supplementary Dataset **S1**)  Supplementary Dataset S1
Genes (7): CD81, COPB2, EFTUD2, FBLN1, NDRG1, PPID, SIRPA

Column: 41598_2024_51427_MOESM2_ESM.xlsx-16_shMfn1_TMZ_Jensen_Enrichr-Unnamed_560
Caption: DMSO and shMfn1 TMZ cells, respectively, detected in three replicates per condition (Supplementary Dataset **S1**)  Supplementary Dataset S1
Genes (7): ATP6V1A, MPI, NDRG1, PDIA3, PLAU, RTN4, VCP

Column: 41598_2024_51427_MOESM2_ESM.xlsx-16_shMfn1_TMZ_Jensen_Enrichr-Unnamed_561
Caption: DMSO and shMfn1 TMZ cells, respectively, detected in three replicates per condition (Supplementary Dataset **S1**)  Supplementary Dataset S1
Genes (7): ARHGDIA, DDX5, DDX6, FBLN5, NSF, PEBP1, RTN4

Column: 41598_2024_51427_MOESM2_ESM.xlsx-16_shMfn1_TMZ_Jensen_Enrichr-Unnamed_562
Caption: DMSO and shMfn1 TMZ cells, respectively, detected in three replicates per condition (Supplementary Dataset **S1**)  Supplementary Dataset S1
Genes (8): ACTG2, APLP2, ARHGDIB, DPP3, EFTUD2, FBLN5, PSMD12, RTN3

Column: 41598_2024_51427_MOESM2_ESM.xlsx-16_shMfn1_TMZ_Jensen_Enrichr-Unnamed_563
Caption: DMSO and shMfn1 TMZ cells, respectively, detected in three replicates per condition (Supplementary Dataset **S1**)  Supplementary Dataset S1
Genes (8): ACTG1, CAPN2, CNN2, COPA, DPP3, EPDR1, IDI1, PLAU

Column: 41598_2024_51427_MOESM2_ESM.xlsx-16_shMfn1_TMZ_Jensen_Enrichr-Unnamed_564
Caption: DMSO and shMfn1 TMZ cells, respectively, detected in three replicates per condition (Supplementary Dataset **S1**)  Supplementary Dataset S1
Genes (8): CNDP2, CNN2, COPB2, ENPP2, KHSRP, PCOLCE, RBM8A, SDCBP

Column: 41598_2024_51427_MOESM2_ESM.xlsx-16_shMfn1_TMZ_Jensen_Enrichr-Unnamed_565
Caption: DMSO and shMfn1 TMZ cells, respectively, detected in three replicates per condition (Supplementary Dataset **S1**)  Supplementary Dataset S1
Genes (8): ATP1B3, COTL1, DPP7, EFTUD2, KIF5B, PSMD14, SDCBP, VCP

Column: 41598_2024_51427_MOESM2_ESM.xlsx-16_shMfn1_TMZ_Jensen_Enrichr-Unnamed_566
Caption: DMSO and shMfn1 TMZ cells, respectively, detected in three replicates per condition (Supplementary Dataset **S1**)  Supplementary Dataset S1
Genes (8): ARHGDIA, DDX5, DPP7, KRT76, MAN2A1, PLAU, PSMD13, SIRPA

Column: 41598_2024_51427_MOESM2_ESM.xlsx-16_shMfn1_TMZ_Jensen_Enrichr-Unnamed_567
Caption: DMSO and shMfn1 TMZ cells, respectively, detected in three replicates per condition (Supplementary Dataset **S1**)  Supplementary Dataset S1
Genes (8): ARHGDIA, ARHGDIB, ATP6V1H, DDX1, MAN2A1, PDIA3, PDIA6, PSMD12

Column: 41598_2024_51427_MOESM2_ESM.xlsx-16_shMfn1_TMZ_Jensen_Enrichr-Unnamed_568
Caption: DMSO and shMfn1 TMZ cells, respectively, detected in three replicates per condition (Supplementary Dataset **S1**)  Supplementary Dataset S1
Genes (8): ARHGDIB, ATP6V1D, ATP6V1H, CAPN2, COPA, COPB1, NSF, PDIA4

Column: 41598_2024_51427_MOESM2_ESM.xlsx-16_shMfn1_TMZ_Jensen_Enrichr-Unnamed_569
Caption: DMSO and shMfn1 TMZ cells, respectively, detected in three replicates per condition (Supplementary Dataset **S1**)  Supplementary Dataset S1
Genes (8): ATP5MF, ATP6V1D, CAPN2, FBLN1, HADH, MYH10, POSTN, RBM8A

Column: 41598_2024_51427_MOESM2_ESM.xlsx-16_shMfn1_TMZ_Jensen_Enrichr-Unnamed_570
Caption: DMSO and shMfn1 TMZ cells, respectively, detected in three replicates per condition (Supplementary Dataset **S1**)  Supplementary Dataset S1
Genes (8): APLP2, ENPP2, HSPA9, MYH10, NDRG1, PSMD14, SH3GL1, TUFM

Column: 41598_2024_51427_MOESM2_ESM.xlsx-16_shMfn1_TMZ_Jensen_Enrichr-Unnamed_571
Caption: DMSO and shMfn1 TMZ cells, respectively, detected in three replicates per condition (Supplementary Dataset **S1**)  Supplementary Dataset S1
Genes (8): COTL1, EEF1A1, EPDR1, HSPA8, HSPA9, LPP, PDIA3, PSMD13

Column: 41598_2024_51427_MOESM2_ESM.xlsx-16_shMfn1_TMZ_Jensen_Enrichr-Unnamed_572
Caption: DMSO and shMfn1 TMZ cells, respectively, detected in three replicates per condition (Supplementary Dataset **S1**)  Supplementary Dataset S1
Genes (8): DDX1, HSPA4, HSPA8, NSF, PCOLCE, PROCR, RTN4, SIRPA

Column: 41598_2024_51427_MOESM2_ESM.xlsx-16_shMfn1_TMZ_Jensen_Enrichr-Unnamed_573
Caption: DMSO and shMfn1 TMZ cells, respectively, detected in three replicates per condition (Supplementary Dataset **S1**)  Supplementary Dataset S1
Genes (8): ATP1B3, COPB1, FBLN5, HGS, HSPA4, IDH1, NRCAM, TMOD3

Column: 41598_2024_51427_MOESM2_ESM.xlsx-16_shMfn1_TMZ_Jensen_Enrichr-Unnamed_574
Caption: DMSO and shMfn1 TMZ cells, respectively, detected in three replicates per condition (Supplementary Dataset **S1**)  Supplementary Dataset S1
Genes (8): APLP2, CNN3, ENPP5, FBLN1, GPD1, IDH1, IDH2, KRT76

Column: 41598_2024_51427_MOESM2_ESM.xlsx-16_shMfn1_TMZ_Jensen_Enrichr-Unnamed_575
Caption: DMSO and shMfn1 TMZ cells, respectively, detected in three replicates per condition (Supplementary Dataset **S1**)  Supplementary Dataset S1
Genes (8): CNN2, IDH2, MSN, NDRG1, PCOLCE, PDIA3, PDIA6, UBE2V2

Column: 41598_2024_51427_MOESM2_ESM.xlsx-16_shMfn1_TMZ_Jensen_Enrichr-Unnamed_576
Caption: DMSO and shMfn1 TMZ cells, respectively, detected in three replicates per condition (Supplementary Dataset **S1**)  Supplementary Dataset S1
Genes (7): ATP5MF, DSTN, LPP, MSN, NSF, SDCBP, TRNT1

Column: 41598_2024_51427_MOESM2_ESM.xlsx-16_shMfn1_TMZ_Jensen_Enrichr-Unnamed_577
Caption: DMSO and shMfn1 TMZ cells, respectively, detected in three replicates per condition (Supplementary Dataset **S1**)  Supplementary Dataset S1
Genes (8): CMPK1, DPP7, DSTN, GGH, POSTN, RTN4, SDHA, TUFM

Column: 41598_2024_51427_MOESM2_ESM.xlsx-16_shMfn1_TMZ_Jensen_Enrichr-Unnamed_578
Caption: DMSO and shMfn1 TMZ cells, respectively, detected in three replicates per condition (Supplementary Dataset **S1**)  Supplementary Dataset S1
Genes (8): APLP2, CALD1, EEF1A1, FBLN5, GGH, PDIA6, PLAA, TBCA

Column: 41598_2024_51427_MOESM2_ESM.xlsx-16_shMfn1_TMZ_Jensen_Enrichr-Unnamed_579
Caption: DMSO and shMfn1 TMZ cells, respectively, detected in three replicates per condition (Supplementary Dataset **S1**)  Supplementary Dataset S1
Genes (8): CNN3, COX6B1, EPDR1, HSPA2, MAN2A1, PROCR, TBCA, UBE2V1

Column: 41598_2024_51427_MOESM2_ESM.xlsx-16_shMfn1_TMZ_Jensen_Enrichr-Unnamed_580
Caption: DMSO and shMfn1 TMZ cells, respectively, detected in three replicates per condition (Supplementary Dataset **S1**)  Supplementary Dataset S1
Genes (8): CNN2, EIF2S1, HGS, HSPA2, PCOLCE, PDIA4, PPIB, UAP1L1
